Paper: PMC12157340
Source: Rummagene, which extracts columns of genes from supplementary tables. Genes are given as human symbols even where the study used another organism, and not in the table's order.

Column: pone.0326022.s001.docx-0-Gene
Genes (292): AASDH, AATF, ABCA12, ACACB, ACP7, ACSL5, ADAM12, ADAMTS12, ADAMTS16, ADAMTS17, ADCY3, ADGRD1, ADGRL2, ADGRL3, ADGRV1, ADSS2, AFG2A, AKAP13, ALKBH3, ANKH, ANKRD36C, ANO9, ANXA5, APCDD1L, ARB2A, ARHGAP25, ARHGAP6, ARID1B, ARMH4, ARPP21, ASIC1, ASXL1, ATF7IP, ATXN3, AZGP1, BBS9, BCKDHB, BEST1, BNC2, BTD, C1QTNF2, C8orf34, CA5B, CACNA1D, CACNB2, CAMK1D, CAMSAP3, CAMTA1, CAND2, CATSPERE, CBFB, CBR4, CBS, CCDC186, CCDC68, CCDC7, CCND3, CCNJL, CCSER1, CCT3, CD226, CD96, CD99, CDC34, CDC42EP4, CDH13, CDH4, CDH8, CFAP44, CHST1, CLIP2, CNN3, CNOT4, CNTLN, CNTN6, CNTNAP3B, CNTROB, CPNE5, CRACD, CRISPLD2, CTNNA2, CTU1, CYB561, CYP20A1, CYP46A1, DAB1, DCLK1, DEFB125, DEK, DELE1, DENND4C, DGKI, DLG2, DLGAP2, DNAAF2, DNAH11, DPP6, EAF2, EBF2, ECHDC2, EDA, EDNRA, EHBP1, ELAPOR1, EML6, ENPEP, ENTREP1, EPB41, EPHA6, EPS8L1, ERBB4, ERC1, ESRRG, ETV6, FAF1, FAM117B, FAM13C, FAM149A, FARP1, FASTKD1, FBXO33, FER1L6, FGF2, FMN2, FRAS1, FRG2C, FRMD4A, FRMPD2, FST, GAD1, GALNT1, GALNT2, GPI, GRAMD1B, GREB1, GRIP1, HDAC9, HDLBP, HEATR5A, HEATR5B, HECW1, HIVEP1, HLA-DQA1, HLA-DRB1, HLCS, IBA57, IL1RAPL1, IL21R, IQCB1, ITPK1, KANSL1L, KATNB1, KCNB1, KCNB2, KCNG2, KCNS3, KDM1B, KIAA0040, KIFC3, KLF12, KMT2E, L1CAM, LIMS1, LIN54, LINC02210-CRHR1, LMF1, LPP, LRRK2, LRRTM4, MACROD2, MAEA, MAJIN, MAP2, MAP3K20, MAST3, MPP4, MTERF1, MTFMT, MUC2, MUC3A, MVB12A, MYH11, MYOF, NAALADL2, NBPF26, NCOA1, NFATC1, NIM1K, NME7, NOPCHAP1, NR6A1, NRG1, NRG3, NRXN1, NSF, NSMAF, NT5DC3, NUP205, NXPH1, OR3A2, OR9G1, OSBP2, OTUD7A, PARD3, PARP16, PCCA, PCMTD1, PHYH, PINX1, PLCD4, PLPP7, PMM2, PNPLA1, PNPT1, POTEI, PPAT, PPP1R12C, PPP2R5C, PRKCB, PTPRD, QDPR, RAB26, RASA4B, RETREG1, RNF103-CHMP3, RNF17, RNF4, ROBO1, ROBO2, RPS5, RPS9, RUNX2, RXFP1, SACK1E, SCN11A, SEC31A, SEMA3E, SEMA4A, SGCB, SH3GL2, SH3RF2, SLC10A7, SLC19A1, SLC22A16, SLC39A11, SLIT3, SND1, SNX30, SOD2, SORBS1, SORCS3, SPMIP3, SPOCK1, SPP2, SRGAP2, SRGAP2B, SSC5D, STK24, STK3, STRBP, STXBP1, SUGCT, TBCD, TCIM, TDG, TDRD3, TFF2, TLN2, TMC5, TMED3, TMEM132B, TMEM51, TMPRSS2, TNK2, TNS3, TPD52, TRIM5, TRPM6, TSHR, TTC12, UBASH3B, UBN1, VAMP4, VAV3, WAC, WDPCP, ZC3H3, ZFHX3, ZNF219, ZNF276, ZNF438, ZNF676

Column: pone.0326022.s002.xlsx-gene_pair-GENE1
Genes (245): AASDH, AATF, ABCA12, ACACB, ACP7, ACSL5, ADAM12, ADAMTS12, ADAMTS17, ADGRD1, ADGRL2, ADGRV1, ADSS2, AFG2A, AKAP13, ALKBH3, ANKH, ANKRD36C, ANO9, APCDD1L, ARB2A, ARHGAP25, ARID1B, ARMH4, ASIC1, ASXL1, ATF7IP, ATXN3, AZGP1, BBS9, BCKDHB, BEST1, BNC2, C1QTNF2, CACNA1D, CACNB2, CAMK1D, CAMSAP3, CAMTA1, CAND2, CATSPERE, CBFB, CBR4, CBS, CCDC186, CCDC68, CCDC7, CCND3, CCNJL, CCSER1, CCT3, CD226, CD96, CD99, CDC34, CDC42EP4, CDH13, CDH4, CDH8, CFAP44, CHST1, CLIP2, CNN3, CNOT4, CNTN6, CNTROB, CPNE5, CRACD, CRISPLD2, CTNNA2, CTU1, CYB561, CYP20A1, CYP46A1, DAB1, DCLK1, DEFB125, DLG2, DLGAP2, DNAAF2, DPP6, EAF2, EBF2, ECHDC2, EDNRA, EHBP1, ELAPOR1, EML6, ENPEP, EPB41, EPHA6, EPS8L1, ERBB4, ERC1, ESRRG, ETV6, FAF1, FAM117B, FAM13C, FAM149A, FARP1, FBXO33, FGF2, FMN2, FRAS1, FRG2C, FRMD4A, FRMPD2, FST, GAD1, GALNT1, GALNT2, GPI, GRAMD1B, GREB1, GRIP1, HDAC9, HDLBP, HEATR5A, HECW1, HIVEP1, HLA-DQA1, HLA-DRB1, HLCS, IBA57, IL21R, IQCB1, ITPK1, KANSL1L, KATNB1, KCNB1, KCNS3, KDM1B, KIAA0040, KIFC3, KLF12, LIMS1, LINC02210-CRHR1, LPP, LRRK2, LRRTM4, MACROD2, MAEA, MAJIN, MAP2, MAP3K20, MAST3, MPP4, MTFMT, MUC2, MUC3A, MVB12A, MYH11, MYOF, NAALADL2, NBPF26, NFATC1, NIM1K, NME7, NOPCHAP1, NRG3, NRXN1, NSF, NSMAF, NT5DC3, NUP205, NXPH1, OR3A2, OR9G1, OTUD7A, PARD3, PARP16, PCMTD1, PHYH, PMM2, PNPLA1, PNPT1, POTEI, PPAT, PPP1R12C, PPP2R5C, PRKCB, PTPRD, QDPR, RAB26, RNF103-CHMP3, RNF17, ROBO1, ROBO2, RPS5, RPS9, RUNX2, RXFP1, SCN11A, SEC31A, SEMA3E, SEMA4A, SGCB, SH3RF2, SLC19A1, SLC22A16, SLC39A11, SND1, SNX30, SORBS1, SORCS3, SPMIP3, SPOCK1, SPP2, SRGAP2, SRGAP2B, SSC5D, STK24, STK3, STRBP, STXBP1, SUGCT, TBCD, TCIM, TDG, TDRD3, TFF2, TLN2, TMC5, TMED3, TMEM132B, TMEM51, TMPRSS2, TNK2, TNS3, TRIM5, TSHR, TTC12, UBASH3B, UBN1, VAMP4, VAV3, WAC, WDPCP, ZC3H3, ZFHX3, ZNF219, ZNF276, ZNF438, ZNF676

Column: pone.0326022.s002.xlsx-gene_pair-GENE2
Genes (243): AASDH, ABCA12, ACP7, ACSL5, ADAM12, ADAMTS12, ADAMTS16, ADAMTS17, ADCY3, ADGRD1, ADGRL2, ADGRL3, ADGRV1, ADSS2, AFG2A, AKAP13, ANKH, ANO9, ANXA5, APCDD1L, ARB2A, ARHGAP25, ARHGAP6, ARID1B, ARMH4, ARPP21, ASXL1, ATF7IP, ATXN3, AZGP1, BBS9, BCKDHB, BEST1, BNC2, BTD, C1QTNF2, C8orf34, CA5B, CACNA1D, CAMSAP3, CAND2, CATSPERE, CBFB, CBR4, CBS, CCDC68, CCND3, CCNJL, CCSER1, CCT3, CD226, CD96, CD99, CDC34, CDC42EP4, CDH13, CFAP44, CHST1, CNOT4, CNTLN, CNTN6, CNTNAP3B, CNTROB, CPNE5, CRACD, CRISPLD2, CTNNA2, CTU1, CYP20A1, CYP46A1, DCLK1, DEFB125, DEK, DELE1, DENND4C, DGKI, DLG2, DLGAP2, DNAAF2, DNAH11, DPP6, EAF2, EBF2, EDA, EDNRA, EHBP1, ELAPOR1, EML6, ENPEP, ENTREP1, EPB41, EPHA6, EPS8L1, ERBB4, ERC1, FAM117B, FAM13C, FARP1, FASTKD1, FBXO33, FER1L6, FGF2, FRAS1, FRG2C, FRMPD2, FST, GAD1, GALNT1, GALNT2, GPI, GREB1, GRIP1, HDAC9, HDLBP, HEATR5A, HEATR5B, HECW1, HIVEP1, HLA-DQA1, HLA-DRB1, HLCS, IBA57, IL1RAPL1, IL21R, IQCB1, ITPK1, KANSL1L, KATNB1, KCNB1, KCNB2, KCNG2, KCNS3, KIAA0040, KIFC3, KMT2E, L1CAM, LIMS1, LIN54, LINC02210-CRHR1, LMF1, LPP, LRRTM4, MACROD2, MAEA, MAJIN, MAP2, MAP3K20, MAST3, MPP4, MTERF1, MUC2, MUC3A, MVB12A, MYH11, MYOF, NAALADL2, NBPF26, NCOA1, NFATC1, NIM1K, NOPCHAP1, NR6A1, NRG1, NSF, NSMAF, NT5DC3, NUP205, NXPH1, OR3A2, OR9G1, OSBP2, OTUD7A, PARD3, PARP16, PCCA, PCMTD1, PHYH, PINX1, PLCD4, PLPP7, PNPLA1, PNPT1, POTEI, PPAT, PPP1R12C, PRKCB, PTPRD, QDPR, RASA4B, RETREG1, RNF17, RNF4, ROBO1, ROBO2, RPS5, RPS9, RUNX2, RXFP1, SACK1E, SCN11A, SEC31A, SEMA3E, SGCB, SH3GL2, SH3RF2, SLC10A7, SLC22A16, SLC39A11, SLIT3, SND1, SNX30, SOD2, SORBS1, SORCS3, SPMIP3, SPOCK1, SPP2, SRGAP2, SSC5D, STK24, STK3, STRBP, STXBP1, SUGCT, TCIM, TDG, TFF2, TLN2, TMC5, TMED3, TMPRSS2, TNS3, TPD52, TRIM5, TRPM6, UBASH3B, UBN1, VAV3, WDPCP, ZC3H3, ZNF219, ZNF276, ZNF676
